Paper: PMC9483806
Gene lists read by software from the paper's tables and supplementary files (Rummagene). Names were converted to human gene symbols, whatever the organism studied; row order is not kept.

Column: mmc6.xlsx-ICP-TableS6_List_of_immune_checkpoints_and_immune_cell_death_genes
Caption: Supplementary data 6
Genes (77): ADORA2A BTLA BTN2A1 BTN2A2 BTN3A1 BTNL3 BTNL9 CD160 CD200 CD200R1 CD209 CD226 CD244 CD27 CD274 CD276 CD28 CD40 CD40LG CD47 CD70 CD80 CD86 CD96 CEACAM1 CTLA4 HAVCR1 HAVCR2 HLA-A HLA-B HLA-C HLA-E HLA-F HLA-G ICOS ICOSLG IDO1 IL2RB KIR2DL1 KIR2DL2 KIR2DL3 KIR2DL4 KIR2DL5A KIR2DL5B KIR2DS1 KIR2DS2 KIR2DS3 KIR2DS4 KIR2DS5 KIR3DL1 KIR3DL2 KIR3DL3 KIR3DS1 LAG3 LAIR1 LGALS3 LGALS9 NECTIN2 PDCD1 PDCD1LG2 PVR SIRPA SLAMF1 TDO2 TIGIT TNFRSF12A TNFRSF14 TNFRSF18 TNFRSF25 TNFRSF4 TNFRSF9 TNFSF14 TNFSF18 TNFSF4 TNFSF9 VSIR VTCN1

Column: mmc6.xlsx-ICD-Symbols
Caption: Supplementary data 6
Genes (25): ANXA1 CALR CXCL10 EIF2A EIF2AK1 EIF2AK2 EIF2AK3 EIF2AK4 FPR1 HGF HMGB1 IFNA1 IFNA2 IFNAR1 IFNAR2 IFNB1 IFNE IFNW1 LRP1 MET P2RX7 P2RY2 PANX1 TLR3 TLR4
